Gene lists read by software from the paper's tables and supplementary files (Rummagene). Names were converted to human gene symbols, whatever the organism studied; row order is not kept.

Genes (767): ABAT ABCA1 ABCB1 ABCD1 ABHD3 ABTB1 ACADM ACAP1 ACP5 ACTG1 ACTN4 ACTR3 ADA2 ADAM12 ADAM28 ADAM8 ADAMTS12 ADAMTS3 ADCY9 ADGRE1 ADGRE3 ADRM1 AHCYL1 AHCYL2 AHNAK AHSA1 AICDA AIF1 AIM2 AKNA AKR7A3 AKT3 ALCAM ALDH1A2 ALDH3A2 ALDH9A1 ALOX15 AMPD2 AMT ANK1 ANKRD22 ANXA5 APOBEC3A APOL3 AQP3 AQP9 ARHGAP10 ARHGAP15 ARHGAP25 ARL1 ASB2 ASGR1 ASGR2 ATIC ATM ATP10D ATP5F1A ATP5F1B ATP5MG ATP6V1A ATP6V1B2 AXL B3GALNT1 B3GALT2 B3GAT1 BACH2 BASP1 BBS12 BCL11B BCL2 BCL2L1 BCL6 BIRC3 BIRC5 BLK BMI1 BRIP1 BST1 BST2 BTN2A2 BTN3A2 BTNL8 BZW2 C1GALT1C1 C1QB C1QC C1orf162 C1orf54 C2CD4A C2CD4B C3AR1 C5AR2 C5orf15 CA2 CALD1 CAMTA1 CAPG CAPZA1 CARD8 CASP3 CASP5 CASQ1 CAVIN2 CBX6 CCDC88A CCL1 CCL13 CCL14 CCL18 CCL20 CCL21 CCL23 CCL26 CCL3L1 CCL3L3 CCL4 CCL5 CCNA1 CCNA2 CCNB1 CCR2 CCR5 CCR7 CCR9 CCT6B CD101 CD109 CD14 CD151 CD160 CD180 CD19 CD1D CD2 CD200 CD207 CD209 CD22 CD27 CD300E CD300LB CD300LF CD302 CD33 CD36 CD37 CD38 CD3D CD3E CD3G CD4 CD40 CD47 CD48 CD52 CD53 CD55 CD59 CD6 CD63 CD68 CD69 CD7 CD70 CD72 CD79B CD83 CD84 CD86 CD8A CD96 CDA CDC25C CDC5L CDC7 CDH2 CDH3 CDHR1 CDK5 CDK5R1 CDKN3 CEACAM3 CEACAM8 CEBPA CENPF CETN3 CFHR3 CFL1 CFLAR CFP CHRM3 CHST12 CHST15 CLCN5 CLEC10A CLEC17A CLEC1A CLEC4A CLEC4C CLEC5A CLEC7A CLEC9A CLIC2 CLIC3 CLTB CMA1 CMKLR1 CNPY3 CNPY4 CNR1 CNR2 COL23A1 COL4A1 COL4A4 COL5A3 COX7A2L CPA3 CPM CR2 CREB1 CREB3L4 CREB5 CRTAM CRTC2 CRTC3 CRYBB1 CSE1L CSF1 CSF1R CSF2 CSF2RA CSF3R CSNK2A2 CSRP2 CSTA CSTB CTBS CTPS1 CTSD CTSG CTSS CTSZ CXCL1 CXCR1 CXCR2 CXCR4 CXCR6 CYBB CYLD CYP27A1 CYP27B1 CYRIA CYTH1 DAB1 DAB2 DACH1 DAPK1 DAPK2 DAPP1 DARS1 DAXX DAZAP2 DBNL DCAF12 DDX17 DDX55 DEPDC5 DGKH DHFR DLC1 DLEU7 DLL4 DNAJC12 DOC2B DOCK9 DPP4 DPYD DRC2 DUSP14 DUSP2 DUSP6 DYNLL1 DYRK2 EGR3 EIF1 EIF3M EIF4A1 ELMO2 ELMOD3 EMP1 EMP3 ENC1 ENG ENPP1 ENTPD5 ERBB3 ESCO2 ETS1 EVI5 EXO1 EXOC6 EXOSC9 EZH2 F11R F12 F13A1 FABP1 FABP5 FADD FASLG FBXO30 FCAR FCER1A FCER1G FCGR1A FCGR2A FCGR2B FCGR2C FCGR3A FCGR3B FCN1 FCRL1 FCRL2 FCRL3 FCRL4 FCRL5 FCRL6 FCRLA FERMT3 FES FFAR2 FGF18 FGF2 FGF7 FKBP4 FLT3LG FN1 FOSB FOSL1 FOXP3 FPR1 FPR2 FRAT2 FRMD4A FST FSTL1 FTL FUCA1 FURIN FUT4 FUT5 FYN FZD2 FZR1 GAB3 GABARAP GASK1B GATA2 GATA3 GATM GBP3 GDE1 GEMIN6 GFPT2 GIPR GLIPR1 GLS2 GLUD1 GM2A GMPR GNAI1 GNG7 GNLY GPR137B GPR18 GPR183 GPR25 GPR27 GPR65 GPRC5C GPSM3 GPT2 GPX1 GRB2 GREM2 GRIN1 GSS GSTA4 GUSB GZMA GZMH GZMK GZMM HAL HAPLN3 HAVCR1 HDAC9 HDC HDGFL2 HELLS HEY1 HIGD1A HIVEP2 HK3 HLA-DMB HLA-DOB HLA-DPA1 HLA-DPB1 HLA-DQA1 HLA-DQA2 HLA-E HNMT HOXA1 HRH1 HS2ST1 HS3ST1 HSD11B1 HSPA4 HSPA6 HSPB6 HTR2B HUNK HVCN1 IARS1 ICAM2 ICAM3 IDH3A IFI16 IFITM2 IFT80 IGF1 IGF2 IGFBP5 IGSF6 IKZF1 IL10RB IL12A IL17A IL17C IL17F IL17RA IL17RC IL17RE IL18BP IL1RN IL21R IL23A IL26 IL2RB IL32 IL34 IL3RA IL4R IL5RA ILDR1 INKA2 INPP5F IRAG2 IRF1 ISM2 ITGA2B ITGA4 ITGA9 ITGAL ITGAM ITGB1 ITGB2 ITGB4 ITIH2 ITK IVNS1ABP KANK2 KDM4C KIF11 KIR2DL1 KIR2DL2 KIR2DL3 KIR2DS1 KIR2DS2 KIR2DS4 KIR2DS5 KIR3DL1 KIR3DL2 KIRREL3 KLF5 KLHL21 KLHL7 KLRC1 KLRF1 KLRG1 KNTC1 KRT23 KRT80 KRT86 L1CAM LAIR2 LAMC1 LAMP2 LAMP3 LCK LCORL LDB3 LGALS1 LGMN LILRA5 LILRB5 LIME1 LIPA LMNB1 LONRF3 LRP1 LRRC32 LRRC42 LSP1 LST1 LTC4S LTK MAGED1 MAK MAN1B1 MAPK7 MARCKSL1 MARCO MBP MC5R MDH1 METRNL METTL21A MFAP3L MGAM MICA MICAL3 MICB MINPP1 MLST8 MMD MMP12 MMP15 MMP25 MNDA MOCOS MPL MPZL1 MRC1 MS4A1 MS4A2 MS4A6A MSRB1 MYC MYL6B NAA16 NCAM1 NCF1 NCOA4 NCR1 NCR2 NDUFB9 NEFL NFATC2IP NFKBIA NIBAN3 NKG7 NME8 NOL11 NOS2 NOTCH3 NPL NR4A3 NRP1 NRP2 NTRK1 NUCB2 NUF2 OFD1 OGT OSBPL1A P2RX5 P2RY10 P2RY14 PARVG PDCD1 PDCD1LG2 PDCD6 PDE4B PDE6C PDGFRL PDIA4 PDPN PELO PGGHG PHLDA1 PHRF1 PIK3IP1 PILRA PKD2L2 PKM PLA2G4A PLAU PLEK PNOC PNPLA6 PORCN PQBP1 PRC1 PRDX1 PROK2 PRSS23 PSAP PSAT1 PSMC4 PTGDR2 PTGER2 PTGES2 PTGIR PTGS1 PTGS2 PTRH2 RAB1A RAB27B RAB38 RAE1 RAET1E RALB RARA RBMS3 RCSD1 RDX REPS1 RETNLB RETREG1 RGS1 RGS16 RHOA RNASE2 RNASE3 RNF125 RNF128 RNF141 RPL37A RPS24 RPS7 RPS9 RRAGD RRP12 RTKN2 RUBCN RUNX2 RYR1 S100A12 S100A4 S100A8 S100A9 SAMSN1 SAV1 SCG2 SDCBP SEC14L1 SELE SELL SELP SERTAD2 SETD7 SFXN3 SH2D6 SH3KBP1 SIGLEC1 SIGLEC10 SIGLEC14 SIGLEC5 SIGLEC6 SIGLEC7 SIGLEC8 SIGLEC9 SIK1 SIRPA SIRPG SIT1 SKAP1 SLA SLAMF9 SLC15A3 SLC18A2 SLC25A37 SLC35B3 SLC6A4 SLC7A7 SMAD4 SMCO4 SNURF SORL1 SOX5 SP100 SPCS3 SPIB SPP1 SRA1 ST3GAL6 ST8SIA4 STAB1 STAC STAP1 STAT5A STAT5B STEAP4 STX4 SYNM TACSTD2 TAGAP TAL1 TBX21 TCL1A TEX264 TFEC THBD THUMPD2 TIGIT TIMM13 TIPIN TLR8 TLR9 TMBIM6 TMED2 TMPRSS3 TNFAIP2 TNFRSF10C TNFRSF11A TNFRSF17 TNFRSF1A TNFRSF6B TNFSF14 TNIP2 TOGARAM2 TOX4 TPK1 TRADD TRAF1 TRAF3IP2 TRAT1 TREM1 TREM2 TREML1 TREML4 TRIB2 TSLP TXNIP TYRO3 UBA52 UBASH3A UBD ULBP1 UPK3A UPP1 UQCRB USP9Y VCAM1 VIM VNN1 VNN2 WIPF1 WNT5B XPO6 XRCC6 YBX2 ZAP70 ZCCHC2 ZCRB1 ZEB2
Column: DataSheet1.CSV--Metagene
Caption: Click here for additional data file

Genes (13): CABIN1 CDKN2B CDKN2C CXCL8 GAPDH H1-5 MAP4K4 MAPK11 MDM2 MINK1 TFDP2 TINF2 TNIK
Column: fmolb-10-1296782.nxml--Gene
Caption: RNA probes were designed and obtained from Servicebio (Wuhan, China), see **Table 2**  Probe sequences used for FISHCDKN2CCXCL8MAP4K4TFDP2TNIK

Genes (5): CDKN2C CXCL8 MAP4K4 TFDP2 TNIK
Column: fmolb-10-1296782.nxml--Probe_names
Caption: RNA probes were designed and obtained from Servicebio (Wuhan, China), see **Table 2**  Probe sequences used for FISHCDKN2CCXCL8MAP4K4TFDP2TNIK

Paper: PMC10770860
